Paper: PMC5411966
Source: Rummagene, which extracts columns of genes from supplementary tables. Genes are given as human symbols even where the study used another organism, and not in the table's order.

Column: WJC-9-320.nxml--Protein_code
Caption: were also significantly correlated with Mypn in mouse hearts at the transcriptional level (Table **4**)  Genes whose gene expression has significant correlation with Mypn and gene product have significant change comparing with KI or KO miceCGNL1PKP1SYNE11PYGBMSNANXA3MYOM11ACADSGCC2FEZ2LATS2
Genes (11): SYNE1 ANXA3 PKP1 ACADS MYOM1 GCC2 PYGB FEZ2 MSN CGNL1 LATS2
